Paper: PMC5007377
Gene lists read by software from the paper's tables and supplementary files (Rummagene). Names were converted to human gene symbols, whatever the organism studied; row order is not kept.

Column: ncomms12656-s3.xlsx-Sheet1-Gene_Symbol
Caption: Supplementary Data 1A microarray screen of organizers compared to non-organizer tissue reveals a putative organizer gene set
Genes (45): SMOC1 FBLN7 KIRREL3 MCF2L KCNMA1 NOTO LMO7 FAM53A TNFRSF19 PCSK6 CXCL12 PIK3R5 NRP1 SHH TMTC2 RAB11FIP4 NXPH1 GNPDA1 PPP1R14C PRKG1 TMEM63C NRSN1 SLC39A11 MOXD1 LDB2 SOCS2 KIZ ADRA2A PKIG DSP PROM1 TSPAN6 ID2 CBLN2 VTN PIK3CD CHGA BTG2 PLXNC1 MSX2 MSX1 DLX6 DLX5 ENPP4 EFNA5
